Paper: PMC7471510
Gene lists read by software from the paper's tables and supplementary files (Rummagene). Names were converted to human gene symbols, whatever the organism studied; row order is not kept.

Column: LSA-2020-00744_TableS2.docx-0-gene
Genes (48): TEDDM1, SCX, FBXO2, MTCH1, HOPX, ASS1, LARP6, SPAG11A, SPAG11B, LCN12, DEFB118, SH3BGR, DEFB123, LRCOL1, CLPSL2, GGCT, DEFB121, SLC27A3, RBM11, EPPIN, DBI, C1orf122, GAMT, CST9L, MSMO1, SERPINF2, RNASE13, CST11, H2BC21, DEFB128, CRIP1, PTGDS, LCN6, BLVRA, TTC36, SMIM24, DEFB119, COPS9, LCN8, INSIG1, ADGRG2, AP1S2, UBXN11, YJEFN3, NDRG2, CD320, RCN1, PEBP4

Column: LSA-2020-00744_TableS2.docx-1-NDUFA13
Genes (42): PCCA, PAX2, WFDC2, GSTM3, WFDC9, SPINK13, APOC1, SPINT4, BMX, CD52, CLPSL1, HMGN5, CAPN3, TFAP2B, IL1R2, NPFF, DEFB127, WFDC8, DAPL1, PATE2, CRISP1, REG3G, TMEM150A, CAMP, MAPK12, DEFB132, PCP4, EDDM3A, TEX30, EDDM3B, PDE6A, FCGR1A, SCGB1D2, IDI1, DCXR, AP1S3, ELSPBP1, CAMK2B, ITM2B, EME1, DEFB129, MARCKSL1

Column: LSA-2020-00744_TableS2.docx-2-LINC00844
Genes (41): ABRACL, MGLL, FABP3, RBP5, SLC51B, CA12, FKBP2, DCDC2, ALB, PATE3, ID3, SLC39A5, DEFB1, CHN1, ESR1, ASRGL1, ZCCHC12, IGFBP4, AMN, SERPINA1, APOE, DAXX, CTSH, CCDC146, LGALS2, TIMP3, CST3, CDKN2C, FXYD2, ADIRF, AGT, PRAP1, TGM2, FYN, GCHFR, FTL, NAPSA, SGSM2, DMKN, AZGP1, DPEP1

Column: LSA-2020-00744_TableS2.docx-3-CXCL14
Genes (48): CFTR, PPP1R1A, CXCL14, OAF, RGN, DDAH2, ZFP36L2, ALDH2, GNAO1, CCDC170, RAB31, SLC47A1, DEGS2, NSG1, VDR, SULT1A2, TACSTD2, ANXA1, FXYD3, EPHX2, KRT17, CSTA, PDZK1IP1, GPX3, KRT5, FBLN1, PTMS, TPM2, SLC44A4, PGR, SERPINE2, PCK2, PDK4, HPN, NHERF1, HSD17B14, S100A14, FCGRT, MT1F, DST, CUBN, CFI, LGALS4, HSPA5, CLDN1, GNG11, CLDN2, ANPEP

Column: LSA-2020-00744_TableS2.docx-4-LIMA1
Genes (48): SOCS3, SFRP5, SOD2, CRABP2, NDRG4, IGFBP6, CDKN1A, TRIM29, TP63, GDF15, FN1, TPM4, FILIP1L, ITGA2, S100A2, H1-10, ETS2, COMP, FOSB, S100A6, SYT8, PLAU, TNFAIP3, CLMB, TFPI2, ZFP36, CCN1, FLNA, PKP1, GBP1, NUAK1, IGFBP2, ZFP36L1, SOD3, IER3, CEBPD, NFKBIA, KLF5, TNS4, CXCL8, AMIGO2, NCOA7, COL7A1, SNCG, RAP2B, SERPINF1, SYNPO2, GADD45A

Column: LSA-2020-00744_TableS2.docx-5-IRF1
Genes (49): S100A6, SPARCL1, PTMS, MT1X, PLTP, BBC3, JUNB, EGR3, LMO2, KLF2, NUPR1, NR4A1, PMAIP1, LGALS1, FRMD4B, VAMP5, MYL9, PHYHIPL, BTG1, BST2, FGFR2, JAG1, FABP5, BCL3, LAMB3, ERRFI1, IGFBP7, VIM, EGR4, TMSB4X, ARL4C, GSN, BAZ1A, CALML3, SGCA, USP31, AQP3, TIMP3, KRT19, RND3, SPINK5, TAGLN, LMO4, MATN2, DHRS3, C11orf96, PCDH9, GADD45B, CNN2

Column: LSA-2020-00744_TableS2.docx-6-SELM
Genes (48): C11orf97, SPARC, CEP126, SPMIP6, CFAP126, CFAP53, TAGLN2, GNG11, AK1, CAPS, NFKBIA, CAVIN3, MNS1, FAM81B, IGFBP4, CFAP210, CAV1, ADIRF, SOCS3, IGF2, MGP, CKB, HOATZ, GSTA3, TM4SF1, LRRIQ1, CIMIP1, NWD1, CIMAP1B, TPPP3, CFAP276, ZFP36, CFAP43, PIERCE1, LY6E, JUNB, COX7A1, A2M, CIMAP3, CFAP144, NICOL1, RSPH1, CAVIN1, CFAP90, CCDC170, DYNLRB2, PLAC9, MORN5

Column: LSA-2020-00744_TableS2.docx-7-ENKUR
Genes (45): CLXN, CFAP263, IGFBP7, DNAH12, MLF1, LKAAEAR1, RIBC2, PRR29, SPAG17, MT-CO2, RIIAD1, CCDC146, ZMYND10, SMIM5, CATSPERD, ROPN1L, NNAT, ANXA1, LRRC46, CCDC39, CCN2, CCDC181, ATG9B, DRC1, FOXJ1, SNTN, DTHD1, EFCAB10, FAM229B, DYNLT4, CSRP2, RSPH9, C1orf87, AKAP14, APOBEC4, MAP1A, THY1, IFI27, ERICH3, CAPSL, CCDC60, AGR3, RSPH4A, CFAP73, METRN

Column: LSA-2020-00744_TableS2.docx-8-DNAH2
Genes (48): GJB7, IDH2, ATP6V0A4, CLCNKB, TSPAN7, DEFB1, OXCT1, VWA3B, ADGRF1, CELF2, CCDC78, TTC29, DGKI, ATP6V0D2, KRT7, F5, IFI27L2, DMRT2, MUC1, DNPH1, PLCXD2, FYB2, ANGPTL1, RBP1, SOD3, ATP6V1G3, FOXI1, HEPACAM2, CKB, MT-CO2, C12orf75, SELENOM, RARRES2, S100A6, MAL, IGF1, TMSB4X, IL18, PLTP, SMIM5, MGLL, THRSP, LRRC9, ATP6V1A, MAP1B, TFCP2L1, TMEM213, LGALS3

Column: LSA-2020-00744_TableS2.docx-9-FGF9
Genes (48): CHST2, ERLN, HLA-DRB1, CA2, TIMP2, THBS1, TMEM61, CNN3, ACAT1, EFHD1, HLA-DRA, DHRS2, HLA-DPB1, STAP1, WDR72, HLA-DPA1, PHLDB2, CAV1, FOXP1, NUPR2, S100A2, S100A10, CHL1, SLC25A3, CD74, TACC1, CAV2, SCNN1A, OGDHL, SELENOP, ITIH5, CA10, TPRG1, HCST, CFTR, BLOC1S1, PDE1C, PLLP, RBP1, CCL3L1, CA8, GAS6, SC5D, CAMK2N1, KCTD12, PRSS23, ATP6V1B1, ITGA6

Column: LSA-2020-00744_TableS2.docx-10-IL1RN
Genes (49): CD83, COXFA4L3, RNASE6, PLAU, HLA-DMA, RNASE1, RAB31, CD93, CD22, FCER1G, RGS10, BCL2A1, PPP1R1A, HLA-DQB1, TNFAIP3, TNFAIP2, PPP2R2C, LST1, HAMP, SERPING1, MS4A6A, LHX1, PDE4B, F5, STC1, CCL3, FCER1A, ICAM1, TYMS, YBX1, DEGS2, AIF1, PDLIM2, ID2, CCL4, TYROBP, AKAP19, LAPTM5, NFKBIA, HAAO, TOP2A, THBD, IL1B, HLA-DQA1, SLC6A13, GPR183, TMSB4X, AZGP1, SRGN

Column: LSA-2020-00744_TableS2.docx-11-GATM
Genes (26): GYPC, FOSL1, FXYD5, EPHA7, PCK1, EVI2B, LGALS2, NR2F2, FTL, IL1A, GIPC2, KCNK15, IGFBP5, SCARB1, CTTNBP2, CXCL3, NSG1, IL4R, CCL2, CPM, DPEP1, NOSTRIN, SOX7, SESN2, ECM2, SCGB1D4
